Paper: PMC4547847
Gene lists read by software from the paper's tables and supplementary files (Rummagene). Names were converted to human gene symbols, whatever the organism studied; row order is not kept.

Column: msb0011-0819-sd8.xlsx-Upstream_Regulator_Analysis-Upstream_regulators
Caption: upstream transcriptional regulators and growth factors to the consecutive phases of tissue repair (Fig4B; **Table EV7**)
Genes (26): CEBPA VEGFA ANGPT2 KITLG ARNT TBX5 HAND1 XBP1 MYOD1 NRIP1 MYCN EGF HIF1A NFKBIA TFEB CTNNB1 KLF15 HNF1A TGFB1 HOXD3 SERTAD2 HNF4A MRTFB MITF NFE2L2 PPARGC1A
